Source: Rummagene, which extracts columns of genes from supplementary tables. Genes are given as human symbols even where the study used another organism, and not in the table's order.

Genes (7): KRT5 KRT7 KRT1 KRT3 KRT9 KRT10 KRT4
Column: FSN3-13-e70754.nxml-TABLE_3-Items

Paper: PMC12319151
